Paper: PMC1408309
Source: Rummagene, which extracts columns of genes from supplementary tables. Genes are given as human symbols even where the study used another organism, and not in the table's order.

Column: gkj510.nxml--Unnamed_0
Caption: **Table 1**  Genes transcriptionally upregulated by treatment with CPTSymbolABCF2AMPD2AP2M1APMCF1ASCBC-2CDCA4CDKN1ACDKN2DCHRNA3CIZ1CTXLDDX38DGCR8EGFR-RSEIF3S4FANCGFCER2GBAGEMIN4GPAA1GPCR1GPR30GRNHARSHSU79303HYAL3ISG20LOC51193MADH5MARSMATPMRPL10NCK1NEUGRINNICN1NSPC1Nup37OGG1PANX1PB1POLD2POLG2PPP1CAPVRRNAHPRPS5RRM2SH3GLB2SNX5SRPSTK16TAPBP-RTCEA2TFIP11TNFRSF7UQCRVAMP3
Genes (52): ABCF2, AMPD2, AP2M1, CCDC106, CD27, CDCA4, CDKN1A, CDKN2D, CHMP2A, CHRNA3, CIZ1, DDX42, DGCR8, DHX38, EIF3G, FANCG, FCER2, GBA1, GEMIN4, GPAA1, GPER1, GRN, HARS1, HYAL3, ISG20, MRPL10, NCK1, NICN1, OGG1, PANX1, PBRM1, PCGF1, POLD2, POLG2, PPP1CA, PVR, RHBDF1, RPS5, RRM2, SH3GLB2, SLC45A2, SMAD5, SNX5, SRPRB, STK16, TAPBPL, TCEA2, TFIP11, UCN2, UQCR11, VAMP3, VSIG2
